Paper: PMC12450271
Source: Rummagene, which extracts columns of genes from supplementary tables. Genes are given as human symbols even where the study used another organism, and not in the table's order.

Column: sj-docx-1-tam-10.1177_17588359251369042.docx-0-Biomarker_1
Genes (6): CD274, ERBB2, MLH1, MSH2, MSH6, PMS2
